Paper: PMC10235765
Source: Rummagene, which extracts columns of genes from supplementary tables. Genes are given as human symbols even where the study used another organism, and not in the table's order.

Column: fendo-14-1146012.pdf-6-Unnamed_0
Genes (5): ADAM17 IL10 IL6 KL TNF
